Paper: PMC10924181
Gene lists read by software from the paper's tables and supplementary files (Rummagene). Names were converted to human gene symbols, whatever the organism studied; row order is not kept.

Column: mmc1.docx-1-Gene
Genes (7): CD163, GAPDH, MMP13, MMP2, MMP9, MRC1, VEGFA
